Source: Rummagene, which extracts columns of genes from supplementary tables. Genes are given as human symbols even where the study used another organism, and not in the table's order.

Genes (8): BAG6 C6orf47 CLIC1 GPANK1 MB MSH5 PRB3 TDO2
Column: 41467_2025_Article_64739.nxml-Table_1-Guests

Genes (7): BAG6 C6orf47 CLIC1 GPANK1 MB MSH5 TDO2
Column: 41467_2025_64739_MOESM1_ESM.pdf-0-Unnamed_0

Paper: PMC12586481
